Gene lists read by software from the paper's tables and supplementary files (Rummagene). Names were converted to human gene symbols, whatever the organism studied; row order is not kept.

Genes (8): ADAM17 AMIGO2 ANGPTL1 ANXA1 HSP90B1 HSPA5 ITGBL1 NOP16
Column: v1.xml-TABLE_1-Exosome_component

Genes (5): BRAF EGFR ERBB2 KRAS VEGFA
Column: v1.xml-TABLE_3-Target

Paper: PMC13634172
